Paper: PMC13373119
Source: Rummagene, which extracts columns of genes from supplementary tables. Genes are given as human symbols even where the study used another organism, and not in the table's order.

Column: Table_1.xlsx-Table_S2-Unnamed_4
Genes (913): ATG4C MFAP3 AGPS ADNP FNDC3A SLC4A7 FBXW5 KPNA3 TMEM38B SST ATAD2 TMEM41B BPIFB1 MFSD12 CHRND ADGRL3 PDCD6IP FXR1 HSD17B11 ABCE1 MAP3K7 NRG2 HOXB6 ERRFI1 ANKRD49 ST7L TRMT61A ZDHHC17 ANK3 TXNRD2 POU5F1 KPNA5 SGCE FAM8A1 RCHY1 SCRN3 B3GALT2 DENND1A XPO1 TOP2B TBL1XR1 DDHD1 BRMS1L CNFN CRBN CHMP5 TCEAL1 TMX2 CLK4 TSTD2 SENP2 APIP THOP1 MTM1 SPART GALNT12 TOPBP1 NEK1 ARHGAP5 KIRREL3 CEP85L CHM RASA1 MED15 ATP7A IQCB1 TAB2 GNG10 PEX26 ZFAND4 TCEA1 EPHB3 PIGN ATF7 USP53 TMEM184C SCGB1D1 CTR9 ORMDL1 DDX18 ATP2C1 WFDC2 SLC27A5 GPRC5C ABCB10 LIM2 FANCF LDHC ADAM10 IL36RN CDKN1B ARFGAP3 PNN LRP11 YTHDF2 UBE4A SLC38A2 LAMP2 B2M GPR153 DNAJB14 TSPAN8 CARHSP1 TBC1D10A KLK12 NUP54 GRIK4 PRKACG MTERF3 IFI35 PEX1 NRTN SARDH NBN ZNF556 SFTPB NUP160 OSBPL9 DCTN6 CLPX MOGAT2 SON TRIM2 ANXA3 BTBD3 RSL24D1 CHORDC1 SLC12A2 SP4 ZHX1 STYX TDP2 ACSL3 ZNF558 HOMER2 SDF2L1 UFM1 COL21A1 POLR2B ZNF638 ENPP4 HNRNPLL UBA5 STRN3 POGLUT1 BCAN NR3C2 ZBTB41 ERO1B SRC WNT3 CHD6 MYOZ1 NR2C1 CGRRF1 TATDN2 ATF2 GJC1 CSRNP2 ATP2B1 SARAF CHN2 HLTF PWWP3B ODR4 TMEM237 SSC4D SPEF1 SMC2 DHX29 KBTBD3 DPYSL2 SH3BGRL ECD SKIL AASDHPPT GDI2 ABO HGH1 HRK SNX3 PRKAR1A NUP42 DCPH1 PODN MORC3 PPP4R3B CHCHD5 ANXA11 SMC3 PSMC2 ZFPL1 UTP18 SOCS5 KRT31 PPIG IL6ST AHDC1 CIPC MOV10 STK32C DACH1 DEK TBL1X TUBE1 IKZF5 TIAM1 CDC16 GNL2 SCYL2 EEF1E1 FGF23 ZNF45 EDEM3 SCML1 ZNF184 WRN ANKRD10 GALC UFL1 UBE2D1 MEGF10 TBC1D15 BRD1 TDRD7 GOLT1B PRPF31 USP47 OBI1 ODF2L RIOK2 TM2D3 SLC39A6 MRPL22 EMID1 HHIPL1 EXOC8 CD47 ACBD5 PRKACB L3MBTL2 CEP63 COPS2 ZNF195 SLC35D4 ZNF428 ZC3H3 SCRT1 PCNA CAV2 SSR1 GKAP1 UBE2B UBQLN2 DOCK11 FAM217B CCAR1 RSF1 PTEN MPHOSPH10 ELOVL7 SCPEP1 SIGLEC15 CCDC71 COPS5 TMEM245 GPBP1 EPB41L3 KDM1B PIK3CB PCGF6 MBIP CWC27 LTN1 TRIP12 FBXL18 ARFIP1 SLC35A5 PHF14 TOP1 REV1 TBC1D4 IK ABCD3 SCAF8 DEXI FBXL3 SLC33A1 TAF9 ARFGEF3 CREBL2 SENP7 SHBG LY75 PYCR1 IARS2 CNTN3 MTREX JAKMIP2 CENPQ THPO MAP4K3 CETN3 EIF1AX FGF22 FOXJ3 FAM171B DMTF1 SIAH1 CSTF3 PCMTD2 BIVM UNC50 CNBP NEURL2 PPM1B PRIMA1 EIF3E PIGB TUBGCP3 EGR1 RTL6 YWHAQ PCDH17 ATP6AP2 RSRC1 AP3M1 TIMD4 TOGARAM1 UBE2K GSKIP ARL14EP LACTB TM9SF2 L3MBTL3 DCP2 RAP2A NCLN EPS15 WBP4 DENND1C ZNF711 HDAC2 PSIP1 USP25 BCLAF1 GNAI1 UBE2W HTR4 DYNLL1 BNIP3L RAB1B ZMPSTE24 NPAT PPARA MFN1 LEMD3 IFIT1 SLC71A1 BTAF1 FBXO33 ZNF570 SERTAD3 MINPP1 ATRX ZHX3 SMOX SCARB2 GPR137 SCYL3 HPS3 BTF3L4 KLHL22 CIB2 SLC25A36 DDAH2 PPP3CA CXCL14 HSD11B1 TAF9B RLF FABP4 GET1 CAND1 TANK IFI27L2 ZNF404 RPL37A TPP2 PPP1R15B PLA2G12B GPR85 RWDD1 EED METTL5 MBNL2 PIBF1 DOCK9 CCNG1 CAB39 RRAD CAPN1 ARL5B RGS5 PEX5L IFT122 XPOT UHRF2 CEBPZ MCEE PPIP5K2 MYL4 ELOVL6 KREMEN1 COMMD8 METTL18 SCAMP1 KPNA1 KLF9 ESCO1 ZNF432 UVRAG PIK3CA SLC52A1 LILRA1 SERINC1 ITGAV SMNDC1 PDIK1L TMTC3 KIF27 ATOSA OSTM1 MORF4L1 SDCBP NCOA7 ARL6IP5 ARF4 CRY1 EIF3J CSE1L RCOR3 CDC5L ZNF354A ACAP1 MSH2 MTIF3 SKIC2 MICU2 NDFIP2 MS4A12 MEF2A PCNP PRG3 RSPH14 ZNF33A PLXNA3 ZZZ3 CEP57 ITPR2 MTFR1 EPRS1 NUDT9 RB1 EXPH5 CEP290 PPP6C MTDH PPA1 NIFK OMG GCA BORCS6 ZNF92 TRMT11 MYO6 AURKC CNDP1 CD48 CD2AP RAB22A ANAPC2 HUNK POT1 EDIL3 RBM11 DNAAF2 ATF1 RUFY3 ZNF84 ZNF559 DPY19L2 PSMA8 PARD6A VPS4B DRG2 VPS13A ARID4B SMG6 HINT3 BCCIP RNF20 RAD50 PJA2 BUD23 SCGB3A1 SLBP GCLC SSB KLRF1 CCDC59 DGKG NECAB1 VAMP7 ZNF441 RTN4 DPP8 USP1 CPEB4 ATAD3A LRRC8D NEMF MMUT APBB2 RNF13 WDR35 NT5DC1 TVP23B CGGBP1 ASF1A LMNA ZNF71 CACNA1S KCTD6 LRRC8B SGPP1 ITGA9 CNOT8 CADM2 CUL4B MBD5 HAMP MTMR6 RBM39 NCOA4 YIPF4 DNAJC17 EDRF1 WDR11 IL21R CLIP4 ZFAND1 TIMM21 SMO SRP9 DONSON UBQLN4 AP5M1 BTN2A1 TMF1 FANCL PCGF5 PPAN ZNF639 CHMP2B TRIM13 VN1R1 GTF2H1 DUSP12 ADO AEBP2 ZNF438 MAN2A2 ZNF684 APOL4 EPHA3 TRMT2B XPA NAE1 STAU1 EIF3A S100PBP LCA5 FAIM CEP76 PGAP1 C1GALT1C1 CIAO2A CD226 DCANP1 SEPHS1 AFG2B CIART ABI2 SYNGR4 NOL7 WNT4 TSG101 ZRANB2 SPRTN MCRS1 UBL3 PIGK HSF2 ECHDC1 PRIM1 SNX33 STX7 WDR19 BSPRY BIRC6 BUB3 DHX15 SBDS SLC16A7 SS18L1 TIA1 SOCS4 TALDO1 PPP2R5C ZNF497 CPSF6 REV3L VPS13C FIGNL1 ILF2 ACTR3 MAT2B PNPT1 EIF5B TDRD3 PTPN12 PRR7 ARFGEF1 TENT2 PPBP SNX4 ARHGAP26 BTBD1 UBXN4 FBXO21 SAMD15 ACAP2 RNF146 RAB2B CDC40 ZNF415 LRCH2 TSPAN16 USP16 DHODH WDR75 FBXO3 EIF4G2 GOLGA5 PM20D2 UBR3 COQ8B ZNF655 ERCC2 ZNF12 MRPL3 HMGN4 EIF5 LIN7C DUOX1 MRPL19 KBTBD7 ZNF439 UBP1 GNPAT RABGGTB TAF5 IFNW1 PICALM MMP11 PES1 CPNE3 KLHDC2 HTRA3 BBS2 USP8 MNAT1 RELCH TTLL7 PAK1IP1 TMEM106B CTTNBP2 PPM1D RHOT1 UBLCP1 BAG5 AGBL4 SLC25A32 RAB36 ARHGAP12 WDR45 SNAP23 HIBCH KCTD3 EID3 KIF2A RAB33B RBAK EXOC5 SIX1 NAV3 DNAH2 ZBED4 TRAM1 CCS RBM26 GUCY2D SRGAP2 RAB2A AP3B1 RABEP1 TSEN15 KLF1 CCL19 NPY1R SRPK2 ZEB1 TARBP1 VBP1 TTR PPIL3 ITM2B POMC TM4SF18 FBXO28 SLC35B3 SACS PLEKHA3 ELOVL5 PAN3 GLCE USPL1 LANCL1 IDH1 CLCN3 SEC24B TSN MED7 OSGEPL1 AKAP9 MANEA CACNG6 TBL1Y CCPG1 ZNF485 DNAJC24 TBX19 TRIM23 MAP3K6 POLI STAM2 APOA1 PRMT3 C2CD5 FASTK TBC1D16 ATF5 NAA25 SYNPO LSR CD164 DMXL1 RANBP6 ST3GAL6 KLHL32 PIK3C2A ARRDC1 CSTF2T HTATSF1 CD46 MMADHC STXBP3 WDFY3 NEGR1 TAX1BP1 NCOA2 RAC3 FASTKD2 ARMCX3 ADSS2 SRSF11 NMD3 ZBTB11 PRPSAP2 YTHDF3 TRAPPC6B KCNH8 HDHD2 KCNS2 THAP1 FAR1 KCNIP3 SLK RPS6KC1 PSMD6 CA2 CAP1 EIF2AK3 EMILIN1 CDC73 CCDC167 TSPAN17 TMEM50B RBMX AGL TIGAR FAM76B EMC2 IGFBP2 TULP1 NKAP HAT1 RBBP7 KIFBP SLC15A4 RARG SPINK2 ORC4 SLC34A1 MYO1G SKIC3 ASIC4 ABHD3 GNE PPP2CB RAB10 WASHC4 MIGA1 PTBP2 UBR5 NCK1 CSNK1G3 PHF3 ZKSCAN7 MANBA TET1 AIMP1 CTC1 ANAPC10 GPR20 HNRNPH2 EXOC1 ENPP2 MFF UBA3 CLASP2 SPIN3 ZFYVE16 CPD DEGS1 PAPSS1 CDC42SE2 SPAST LMBRD1 VPS37A XIRP2 YIPF5 WDSUB1 STK39 PPP1R3D RXFP3 CCNT2 RNF111 UCHL3 FHIP2A SERPINI1 ATP11B PLS3 NDST2 SRP54 CELSR2 ERGIC2 ERBB2 YEATS4 MTMR2 TBC1D23 LHFPL3 OSBPL8 SLC25A1 ZNF585B CAPN7 PI4K2B HOXB4 LLPH SYPL1 TNFAIP2 PPP1R12A GGNBP2 TMEM167B CPVL P2RY12 SEC23B DAB2IP LRIF1 ZNF420 KIAA0232 GALNT7 GRPEL2 SIGLEC7 TIMM17B DDX5 KBTBD6 DPYD TRMT1L WDR44 DGCR6L PPM1A

Column: Table_1.xlsx-Table_S2-Unnamed_8
Genes (1081): PAQR7 ZFAND2B PPY KLHL14 KCTD17 SIGMAR1 PMM1 MTG2 ATOX1 TTC16 SLC2A8 WDR73 SP100 TNN TIGD3 BAZ1A ECH1 CLPTM1 NEDD8 MRPS26 KIF17 RPL39L NDUFV3 NRDC ENTPD5 CYSLTR1 CDK1 PLK1 MON1A NONO TAS2R45 ABHD2 YIPF3 SMIM29 PIWIL4 BLTP2 CCDC27 CCDC171 FBXO27 ENPEP ZNF521 RANGAP1 ECHS1 ZNF213 SERPINB13 PTER PTPN22 E2F5 CAPNS1 CDKN2B ATG13 POR MRPL41 PGM2 BCL2L1 MRPS2 KRIT1 MRPL54 CHRNB3 WFS1 TTLL11 ZFP41 PRLR TNK2 CHODL LYRM4 PACS1 KLF10 FZD1 COA4 ATXN7L1 IL21 ELOF1 IL17F BTC HAGH TKFC ASPN SEC14L3 STK17B LRIG3 KLHL8 BANK1 RAB35 LSG1 NEUROD4 EPSTI1 GANAB DHX57 TPP1 FBXW11 HINFP CYP3A5 CLDN6 KLHDC8B BRCA2 ELL3 SSR4 ENAM PKIG RBM19 COMMD1 CSNK2A1 NPTXR SDSL GPR87 PSMB10 TMEM115 AP3D1 PSMD4 MNMIP1 ZNF578 PRRC2A GLT1D1 GATD1 NAA38 ITPA GDA TOMM40L HMCES SPDYE1 PMVK LSM7 CYLC2 DENND2A RIOX1 RBM34 ILRUN CFAP91 ZMAT2 PRKACA TRAPPC1 TIMM10 RSAD2 PI4KB P2RX6 HDLBP CIDEC STRIP1 LGALS14 ASB1 KAT14 EVI5L TYSND1 AARS2 PRKAG1 CTSD BCL2L11 EIF6 STK16 SNX17 MRPS24 ZYX HCN4 LYST ELOB PURG CIAO3 ASZ1 ZNF358 MDFIC ERCC1 MRPS34 MAGEC3 ZFAND2A SCN8A SPR CDK10 RPN2 H3C3 LIPT1 PHPT1 EEF2 PEX10 MAGEB4 DYNLT2 HTR3A SDHC RAD54B SPACA9 SLC22A11 CTIF DUSP23 CTNNBL1 TOMM7 CCDC69 WDR74 CD69 KL BTG3 KLRB1 UBAC2 ZNF268 TMEM258 SIAH2 RPS6KL1 SLC10A7 PEF1 GADD45B FBXO8 KHK EHF NOC3L PPP2R5B OTUD5 GPATCH3 NAA35 MAP2K6 SURF1 EPHA8 DNPH1 PINX1 PDCD1 SF3B5 RBM7 COMMD5 BCS1L EPM2AIP1 RAB11FIP3 RAPSN LASP1 ZBTB32 GCSH AURKAIP1 NUDT22 JTB FOXRED1 HMGCL STARD10 PRPF6 ZNF430 ATP5F1D JSRP1 ALAS1 QTRT1 SDC3 RPS5 NUDT14 NT5C1A RETREG2 GAS2 GABPA MYOM1 TMCC1 SNRPE PLPP4 USB1 SND1 UBE2Q1 NUDC IFNA10 NAXE ATG9A ANKRA2 NDUFS6 SMYD5 DMAC1 IQCH CCDC102B WDHD1 PORCN UBXN6 MTAP MIEN1 KPNA6 RRP9 MRPL34 MRPL36 SNRPA CERS4 RNASE4 MAZ GRHPR CBX8 MCCC2 CNGB3 BRD4 ALX1 ADH4 SCEL DFFA LEPR C9 CD151 CALHM4 B3GNT5 KRTAP19-1 PHC3 NPHP1 NUTF2 ANKRD35 TRUB2 ZNF43 CD28 PPP4C EIF4G1 SAP30BP RABGAP1 KLHL9 FNBP4 GIT1 SURF2 SYT17 TAF13 DNAH7 HOXA13 DCTN1 PSENEN PTPN6 ADRM1 KAT8 RUSC2 CCNQ GABARAP TACO1 ATP5ME NDUFAF3 CATSPERE TMEM9 APRT SPATC1L CNPY3 HAX1 CEP55 PIGQ SLC36A1 TLE5 ADRB3 DEFA6 ACSS2 EHMT2 MAN1A1 RNF40 DOCK10 NOVA2 GADD45GIP1 RGS1 POU3F4 CAMK1 TRPM8 ZFTRAF1 NDUFA13 NABP2 SLC9C2 THAP8 LYZL2 PEX11G NUP153 NELFB UGGT2 JAK2 COX4I1 TOLLIP TMEM9B TXN2 VPS26A PTPRK ARPC4 CTAG2 DCXR DTD2 PPIB SCYL1 HRAS ACOT12 FGD6 PDCL2 TOP3A DHX38 PRSS8 SCMH1 PICK1 TTF1 TFPT SHF SLC26A4 PSMA7 IGSF10 PARD6B SURF4 ZNF669 SIL1 MTFR1L OGFOD2 VPS9D1 TEX264 TTBK2 RPP21 SLC3A2 PFN1 DDRGK1 AVPI1 GLRA1 NAPG ARMC6 KLRC3 PARK7 NOL11 RPP14 MEGF8 DPYSL4 RAB38 ARHGDIG SLC22A13 ALKBH7 TMEM222 PPP1R15A NMT1 CLEC11A ZNHIT1 TNFSF11 MAPK3 ZNF205 GTF2F1 PRMT7 RALY KCTD11 KIF1A NEK4 TNIP2 MAS1 DDX21 GNB1 IKBKG EPS8L3 PSMC5 BSG B3GAT3 MRPS18A TMCC2 KLF4 OOSP2 SLC39A7 SREBF2 SPICE1 COPS6 MPG GULP1 EMC8 CST9L CNPPD1 SMG5 MTX1 NDC80 TBCB PRCC CHMP2A GUK1 ACACA HMGB1 ALKBH4 MOSPD3 AARS1 HESX1 ARHGEF9 PDRG1 SCFD2 PPP1R13B GEM CNPY2 APOA2 NUDCD3 MAF1 UCK1 DCAF10 PTRH1 IFI27L1 STUB1 HOXD8 RASD1 WWP2 NLGN2 RPS28 SHISA2 EXOC6 KCNN3 THAP7 RIC8A QTRT2 GRAMD1A NCK2 NPLOC4 SGSM2 SPAM1 NAA10 VAT1 CDC37 PKN1 CD2BP2 FLOT1 ARFIP2 ACADSB PQBP1 MAFG POLL DPF1 MAPK8IP1 PUS7L PSME3 PNKP ARL6IP4 ARHGAP35 CLCN7 ANKS6 FASLG VARS1 VPS52 NDUFB11 AKIRIN1 LRRC40 TIMM8B METTL2A CLBA1 MEA1 NFKBIL1 KIF20B THAP2 PDGFC IMP4 BPIFB6 MRPL24 SLC34A2 INTU PARVB ZNF429 HFM1 E4F1 CPT1C SCAND1 DMAP1 IGFBPL1 RPUSD1 GPR45 TREML4 TSGA10 PLCZ1 FAM135A SCRN1 ASRGL1 CSNK2B EIF4H PRR5 ETV1 FZR1 OR5P3 SCNM1 EMD METAP2 EFCAB13 UBE2L3 PAH MEPCE MC1R CARNMT1 PPP5C GOLGA4 STAT3 TPRA1 SCFD1 ZNF19 UQCR11 FBXL13 MAB21L1 CLEC3A CUL7 ZER1 TCERG1 MBD2 TCTA BRSK2 SFXN4 SNPH PLEKHF2 DPPA2 PSMD2 RAPGEF1 PLEKHH2 HIF1AN CCHCR1 RUVBL2 HDAC11 ELP5 KIAA0319L NADK AMDHD2 SUGP1 STYXL1 ACAA1 CKM SUOX DUSP3 IFNA8 PDS5B SLC5A6 FADD UBA52 ZNF354C FIBP MBTD1 CDIP1 PCYT1A FAM217A TRAPPC8 XPO7 RNF115 RP2 TP53TG3 SLC5A7 MALT1 ERI3 HCFC1 TRAPPC3 NXNL2 AMELY RASGRP1 ARPC2 NUDT12 GRIPAP1 S100A6 FKBP7 POLRMT PPM1G WDR5 YIPF2 NDUFB10 PTGER1 SPATA1 TAMM41 CCL11 ZNF76 IGF2BP3 TLN2 NFKBIB FADS3 VPS39 FXR2 VAX2 ERG28 FKBP2 ZNF431 SCN11A HSD17B2 POLD2 ATP5MC2 AKAP11 GNMT FAM3A PARP6 IMPDH1 RNF180 HEBP2 TOP2A TUBGCP2 ATP8A1 PTPN13 THAP9 CHST10 EMC6 EXT1 ASB6 CDIPT GRK3 CHRM5 MRPL4 CHD2 SNRNP25 ANAPC16 KPTN HSPD1 RER1 SLC66A2 CNOT6L LARS2 CIAO2B MORC1 IFNLR1 DYNLL2 NID2 STEAP1 PPP2R3C COL4A3 ST6GAL2 CYP2A7 BAG1 CYB5D1 UGT2B15 HCFC1R1 APC2 UBE2J2 ARF5 CHRNB2 RBMS3 KRT6A SYCP1 ZFYVE1 NDUFB7 CIP2A TUT1 ADCYAP1R1 NUFIP1 LY9 ST8SIA4 MS4A5 DDX41 PDIA3 SLC25A11 DGCR6 B4GALT7 GNB2 ZNF595 KLRC4 ICA1 ARID2 MPDU1 ZNF300 FLOT2 PGLYRP2 NLRP11 LCE1E KAT5 DDX52 TMEM41A OVCA2 FLAD1 QSOX1 SLCO1C1 ZFP69 HMGN3 CENPH HMOX2 CCDC18 HEXIM2 VRK3 ARPC5L RWDD3 USP39 BROX RAD23A ST3GAL3 KIF9 NSMCE1 ECM2 ISCA2 GPX5 SMARCAL1 U2AF2 ZBTB21 S100A2 DDIT3 NECAB2 AP3S2 COX15 MRPS17 CA9 PRSS22 APLP2 ZDHHC21 NTHL1 TTC5 CYP8B1 PAQR3 ARF1 NOX1 TIMM44 SNX8 NEUROD1 SMARCA4 NECTIN3 ZNRD2 NT5C3B SP2 CCNT1 RPS19BP1 SLC22A8 TOM1L2 CRAT HSPB8 NGRN BGN SERPINI2 NSUN6 ADAMTS10 GPANK1 NFE2L1 ADRA2C SYN3 ZNF493 TXNDC16 DHX30 FAM43A HIGD2A ASPM SNAP29 MYL6 NUP133 MRGPRX3 ZBTB2 ORAI2 CIMAP3 PRMT5 GPS1 PRAF2 TOMM22 CLPP MBTPS2 OGN MPP2 CALML3 NUBP2 RTTN RABGGTA FBXW9 INTS5 MYNN COQ4 ACVR1C ABLIM3 SSNA1 GPAT4 PXT1 IVD FBXO4 ZNF700 BAD COX14 NEDD1 COL2A1 PYHIN1 ZNF611 MRPL27 RPL35 STOML2 BUD31 PEX11A TNPO3 ATP6AP1 RECK ELAC2 PSMC3 SHMT2 NDUFAF6 ZBTB22 FRRS1 IRAK1 STARD3 UBL7 SYT9 MTBP ABCB11 ANO10 RAE1 ABI3BP ARHGDIA LOXHD1 RFPL3 SLC25A23 SH2D4B CHST4 FAM32A CSNK1E NPFFR1 PDLIM2 RXRB GRHL2 NUDT16L1 GORAB PSMD13 ESPN EXOC3 TMED1 PSD MRPL52 GSTM2 DLK2 TRAT1 CCM2 TEX11 IL9 KLHDC1 ST6GALNAC6 ZFAND3 FDPS TYRP1 SLC25A6 TRIM5 MMRN1 SDCBP2 ZG16 GP6 RPL8 MRM2 COG4 ZNF32 NBL1 KCTD2 CD320 RBL1 ZNF709 ORMDL2 MC2R PIP5K1C PI3 LHFPL1 TRMT10A LETM1 ATG4D UBA1 NOSIP CREB3L4 CRYGN SUGCT FBH1 POLR2L SRM CAMK1D LRPAP1 CHCHD6 CRYBB1 GSTM4 PRDX5 HDAC5 EPHX1 GNPDA1 ZFAND6 TGM4 EDF1 STAT5B ALG12 LGALS1 DEDD2 LZTR1 FCN3 PRSS2 SPO11 CYP4Z1 ZNF696 IRX1 ZNF519 NOX4 PCBD1 NLGN1 TIMM9 SUCLG2 CASP8 ROMO1 CR2 USP11 PLEKHJ1 EXOC4 OAZ2 RSPO3 ZNF567 AKR1C4 DHPS TMEM67 SH3GL3 TMC1 CEACAM5 GPX3 SNAP47 TMEM53 PARP3 ZNF593 RPUSD4 KRT20 DHX8 CHID1 SF3A3 NDUFS8 DNAJB5 CDK15 AIFM2 HBQ1 OS9 BCAS3 GNPTG SCAMP3 SLC27A4 DUS2 ADAMDEC1 RITA1 MRPL23 SRPRB ELAVL3 IL33R CHMP1A PEX2 F2R PAF1 CERS3 ACADM MLLT1 WDR46 ANKRD13C SHARPIN SLC52A2 IQCC CMIP GSTZ1 PFKFB1 LRBA CKAP2 CPSF4 TUT4 MRPL17 PRKRIP1 ABCA3 TRIM25 DNAJB1 GOLPH3 MRPL14 SGSM3 HSD17B10 RIPOR1 HNRNPL LPXN CRHBP CDC34 GAK ULK3 CEP57L1 ZNF408 TNNC1 EGFL6 SYCP2 HES4 MCHR1 USP26 MAP3K15 HDDC3 PAPOLB RNPS1 LARP4 TSFM DPP3 LRRC59 ARRB2 CREB3 CFAP70 MCUR1 CNGA3 USP4 MAPT CCNB3 DPP7 SLC25A28 SPAG7 DBF4 DSC3 KCTD14 THAP3 DTWD1 TEX261 CCDC9 KCNE3 KRTAP4-7 G6PC1 CABP2 GFER INTS11 NARF PADI3 BCKDK RNF121 GTF3C3 WDTC1 PDK2 DBR1 SCUBE2 ACTR1A ADD1 CERS5 SRSF3 BAG6 VKORC1 GIPC1 GMPPA MCOLN1 EFHC1 GDF11 TRAF5

Column: Table_1.xlsx-Table_S2-Unnamed_10
Genes (326): AHCYL1 CA12 DCAKD ST6GALNAC2 SLC41A1 PAX6 PLIN1 MVK ENTREP1 RASL12 MRO SLC49A4 MROH7 PRPF38A PPP2R5A TRIP6 RNF182 WLS DNALI1 PLSCR4 P2RY1 CYBRD1 GJA1 NT5E FAM107A F13B MXRA8 NEBL PFKFB3 PGAM2 PNPLA4 EFEMP1 BCAR3 EYA2 RYR3 PBXIP1 PPP1R3C MAP3K5 COLEC12 CD109 KBTBD11 SOX9 F2RL2 ABLIM1 NOTCH2 TSPAN12 GASK1B DDX51 PPP1R1B SNTA1 PLPP3 NDP RORB TTYH1 IL33 ACSBG1 FRAT1 JUN PLA2G7 SLC24A1 LFNG CDC42EP5 SRPX GLUD1 SLC2A12 THBS4 ECHDC2 SKA3 INTS7 IDNK FXYD1 FAM181A GMNN CCDC74B LIX1 TRPS1 GPD2 KCNV1 HEY1 LHFPL6 DNAAF11 SEC14L2 DHRS3 HYLS1 TFCP2L1 BMP7 RGR COX20 HACD1 ABAT FGF2 HEPH MMP28 SNRNP40 GADD45G C1QTNF5 GRAMD1C MFAP3L SCGB1D2 CKMT2 FTH1 PSD2 CARMIL1 ETNPPL GALNTL5 SPON1 FOLR1 S100A13 MLC1 CMTM4 GTF3C6 EIF4EBP2 GDPD2 HEYL PITPNC1 GLI3 TSHZ2 ZBTB24 PPARGC1A ORC1 SLC22A6 MOK MTMR1 BHMT2 ALDH4A1 ALDH6A1 ATP13A4 ANGPT1 ALDH9A1 RMC1 SLC14A1 TMOD1 GLDC TLCD4 CYP4F11 SNX7 TRPM3 SPX DYNLRB2 IL17D CDC42EP4 CCDC190 PARD3 ARHGEF6 ALDH7A1 SYNC SLC44A3 PRLHR TNIK CABLES1 RHOBTB3 CLNS1A GABRG1 CPXM2 EDNRB GPT2 RPS21 PLA2G5 ANTXR1 SMAD3 MAPRE1 FAM167A MYBPC1 SLC4A4 DERA CNN3 DAO ZFYVE21 ENKUR SLC39A12 ELOA2 GRAMD2A TNFRSF21 PTN SDS CNNM4 MT1X SYNE1 MCHR2 PNMT SFRP1 HSPB6 RFX2 FARP1 CACHD1 SPARCL1 SERAC1 POFUT3 LAMA1 CCT6A SDC4 AQR ISLR2 SLC6A11 SSPN TIMP4 MORN5 RFC5 RGMA DGLUCY ST6GALNAC4 IGSF1 CD99 TCAP RIDA ACAA2 CLU ASB3 BID ACKR3 ARL4D LSM3 CCDC8 RAB31 GLUL DRC11 LRIG1 CACNA1F ECI2 RGN ID2 RAVER2 S100A1 PRRX1 TNC OSBPL11 TIMP3 KMT2D CDCA8 FLRT2 SSUH2 MFAP4 TXLNB PIPOX NTSR2 WWTR1 SFXN5 MAOB STON2 PIGF CD38 FRMPD2 EYA1 ABCC10 NR2E1 RCN1 BCKDHB CPNE8 CST3 BCL2 GJB6 SLC7A11 MTHFD2 ZNF473 ID4 BAALC PDE7B FGFR3 LRTOMT GMPR TPM1 PON2 MAOA NFIA WWC1 CTNND2 EGLN3 PON3 STK32A FARP2 PALLD ABR KLHL5 PDLIM5 GPR37L1 MGST1 NOX5 NQO1 NMNAT3 DPY19L3 FMN2 PHKG1 SRI TPD52L1 FADS2 SLC25A18 HADH HKDC1 ATP1A2 CHPT1 HIBADH SPARC ATP1B2 NHERF1 JAM2 SNAPC1 ATP6V1G3 IL20RA TNFSF13 MAPK4 UST CFAP126 CDR2 NDRG2 ECRG4 PRDX6 HSDL2 GPAM SEC14L1 TP53BP2 BBOX1 IFT38 FAM199X TMEM47 OSBP2 FOS STOX1 YAP1 GNPNAT1 AGT TPD52 DNAI1 RPE65 CBX4 ITGB4 RNASEH1

Column: Table_1.xlsx-Table_S2-Unnamed_14
Genes (390): GNAI3 TPM4 CZIB ANP32A SDCCAG8 ADAMTS1 MPO FYN CORO1B PCK1 CDC42BPA HECA ARRB1 TYR SELENON MT2A TEAD1 SESTD1 GRIK2 EHD2 TADA3 TYW3 BCL2L2 MOSMO RPS12 RNF6 MAPK13 JUNB GMFB HNRNPA3 PIGH GALNT13 LHB RPS9 FMR1 SPIRE1 MADCAM1 TBC1D14 ATOH1 CALR LATS1 RARRES2 NME4 GPSM2 PBK SH3BP2 OSBPL2 HLA-E RNF19A HOXA7 RBP1 CXCR2 PPP1R26 UBE2R2 RNPC3 GKN1 CYP1A1 RRAGD XRCC1 ZNF146 RPL3 PCDHB13 SHPK RPS29 H2AC18 MSRB1 MXD1 IPO11 ZRANB1 NACA EPM2A ABRA DHRS4 ORMDL3 MTFR2 HOXB5 PFDN5 CRELD2 RPL6 OTOF RAC1 NINJ1 LAMB2 SKA2 RPRD2 SOCS7 RAB13 PCDH11Y RAD21 ZC3H6 SNX6 AMT MFAP2 MOBP AFG2A SLC12A3 MSI2 TSPAN33 CIB1 MED29 CCDC88A TDO2 OPALIN KIR3DL1 DDX50 RMDN1 DDX27 TEX15 TFAP4 MT1G KRABD4 RPS18 HOXB8 XRCC3 GINM1 RPL36AL GPR25 ZSCAN25 TNFRSF13C DNAAF1 POLE3 RPL13 TNFAIP1 FIP1L1 ZSCAN20 LMAN2L S100B SLC37A4 CSRP2 QRFPR RPS17 MRGPRX1 SACK1B G0S2 RACK1 ZEB2 ENAH HTN1 BMP5 RORA PIGW SNAPIN GTF2IRD1 PTTG1 IFITM3 CGNL1 APOBEC1 SH3BGR SRARP UGT1A6 TPR UTRN RPL30 MAD2L2 TMEM256 KCNJ16 ANP32E RMP64 BCL2L10 ZP4 PRKAR2A TNPO1 PIKFYVE OBP2B PAQR6 TECPR2 PXDNL AGMAT TDRD9 RPL36 IFITM1 SSRP1 CHCHD7 UBE2L6 NET1 ESYT2 TDRD5 LUC7L2 SAP18 CORT HMGXB4 NENF GUCD1 MPP4 SMC5 PUS7 GNGT1 ABCB7 FTL ZNF44 ALAD COMMD6 FSIP1 COQ6 RPS16 RAMP1 CASR ELOVL2 PMP2 KLHDC7A BOD1L1 CRYL1 RBM12 IL23R WDR81 CLCN1 RBM15 IGFBP1 SPATA25 GFAP YES1 PASK ADGRD1 MGAT1 ZNF623 ATPAF2 THYN1 MT1H SSH1 DKK1 THOC2 HSPB2 DDIT4 HIVEP2 SNW1 GAR1 CRABP2 ZBED2 ZNHIT2 TLX1 AKR7A2 RPS6KA1 ABCG1 RPL4 INHA TAAR9 CDCA7L RHEBL1 KIAA1958 KIFC1 HMGB2 SMARCA2 MTA3 ARSB MFGE8 TAOK1 GPR146 EIF4B P4HA1 GCDH HIPK3 AP1S3 SYF2 CSDE1 PXDC1 RPL37 RAD51 SESN3 COPS9 RFXANK SCML4 PIMREG EIF3L CASP14 MXI1 TEX2 ECI1 AANAT PPP4R1 EFEMP2 CNOT10 ANP32B TSEN34 CDH16 ADRA1B WASHC3 ITGBL1 GAL TNFSF12 B4GALT4 TMEM31 RNF141 TERF1 CBY1 PPIC MS4A8 TAS2R9 CHRNA2 ZNF106 ZNF507 ZMAT1 RPL28 MORC2 EZR DSEL OR51B4 SMC1A MEOX1 TCERG1L KRT18 H3-3B PARN VGF GPLD1 FN3KRP AGPAT3 RND2 SIGLEC1 NUCKS1 ADD3 AHCTF1 CASQ1 UBE2E1 DYNC1LI2 SLC44A2 TGFB2 ITGB8 AK3 TST SF3B3 SPECC1 SPTBN1 DDX6 MYO19 ZPR1 RPS23 SNRPB AADAT DDR2 PKP4 NLRP5 MOCS3 PODXL TIGD1 GTF2F2 NPHP4 MRAS ST13 ARB2A PTPN11 VTI1B SEC63 ABCB5 UBE2C METTL2B ZNF425 ZNF490 SLITRK2 MTIF2 FOXO3 RPL13A AWAT1 PPDPF FASN PFDN2 PCGF3 IL5RA PRSS12 ASGR2 TUBB2B OSBPL1A APOA5 RPS4X DCST1 CD40LG SNRPD3 FOXD4 ZCRB1 CPT2 RPL14 GEMIN4 VGLL4 HSPB1 RPL22 TNFRSF12A MYEF2 NXT2 TCTN2 FDXR MINDY2 IL1R1 AFDN GCKR RPL27 CLCC1 SH3GL1 MELK CFAP53 TTK ZNF706

Column: Table_1.xlsx-Table_S2-Unnamed_16
Genes (172): SUCO GLCCI1 THUMPD1 PIGA ARHGAP18 ZNF277 BAZ2B FBXO6 CEP350 NUP107 POLR1E BRD7 HBS1L BDH2 BBS10 METTL4 CKAP4 YIF1B SLF1 OMA1 ZNF112 TCAIM PELI1 MPDZ LRP1 ERP44 CYB561D2 PMM2 ZNF254 VPS54 UBA6 IFT74 SOS2 NT5C CCDC14 YOD1 ARL5A ROCK2 RALGAPA1 SIRT1 RGS14 MEX3C DDX46 FBXL4 C1GALT1 INTS2 NAP1L1 MRPL28 CCDC22 ZNF615 LTV1 MAP3K2 DPY19L4 EIF4E2 ZFC3H1 MIER1 HDAC3 VCAN PNISR PRPF39 CEP83 ZNF644 SLTM RAPGEF6 TRIM33 SPRN ZNF302 TBCEL INTS6 CNOT6 IFRD1 ASXL2 KATNBL1 POLR2E CNTRL ZDHHC1 CBR4 ZNF285 PHIP HAUS6 KIZ SENP6 CHD1 SH3RF1 SH3YL1 IQGAP1 ARMC1 TWF2 ADCK2 NRIP1 SHPRH CARF RICTOR LINGO2 CENPC IFIH1 MTHFD2L WWP1 TOPORS SFN POLK TMED9 RSBN1 SMG1 PLAG1 LPCAT3 YTHDC1 NSRP1 ZNF248 SMC6 CDH2 ZNRF2 PDZD2 PHKG2 MTR SGMS1 GFUS OFD1 PNRC2 SEPTIN7 ZNF606 ARL13B ST3GAL2 SMARCA5 GMCL2 SLC25A19 FPGT ZNF334 CASP8AP2 ZFP37 RMI1 CILK1 HR UPF3B FRG1 ZNF668 NR1D2 TASOR INTS13 ZNF83 CAPZA3 GALE ZNF281 HRH3 EXOSC4 MAPK12 NCAM2 SREK1 DIS3 BPTF ZFP1 ZNF2 RPGR RIMKLB FCHO2 PMS1 RASA2 PHTF2 P2RY14 FBXO5 TBC1D31 MRPS12 PCDH9 HERC4 RBPJ CD209 KTN1 MKLN1 CTDSPL2 RPS6KA5 FCMR ROCK1

Column: Table_1.xlsx-Table_S4c-Table_S4c_The_gene_lists_used_for_immune-cell_inference_in_the_CIBERSORT_analysis
Genes (517): GZMM GALR1 ADAMTS3 IL4R TNFRSF10C CDHR1 MGAM ABCB4 KCNG2 CLEC2D DCSTAMP KLRB1 CCL20 HNMT FAM124B CD38 EBI3 TNFRSF11A IL5 CD68 CD2 ZNF324 CD1C ARHGAP22 FLT3LG CSF3R HPSE TXK BMP2K HCK NOD2 ALOX5 SSX1 FRMD8 PLA1A MS4A2 KLRK1 OSM PPFIBP1 LILRB2 TMEM156 UBASH3A TNFRSF13B SLC12A8 P2RY2 MROH7 PRF1 VNN2 ELANE SAMSN1 SKA1 HRH1 ACAP1 CD19 IL7R APOBEC3G MICAL3 PVRIG PTPRG HLA-DOB SMPD3 CAMP AMPD1 TRAT1 EPN2 CST7 PGGHG CXCL10 FES TLR8 BRSK2 ZFP36L2 CTSG CD5 RASA3 CD6 IL12B NMBR CR2 PLEKHG3 GIPR IL26 CLIC2 LCK COLQ CEACAM8 ZBTB10 SLAMF1 RPL10L P2RX5 LAMP3 PGLYRP1 BARX2 CCL19 TGM5 SEPTIN5 DEFA4 TREM2 SELL RUBCNL CCL4 CD4 CCND2 CCR5 BHLHE41 GNLY RASGRP2 BACH2 PIK3IP1 ADGRE2 QPCT MAN1A1 AQP9 KLRG1 SIRPG IL5RA HOXA1 ADRB2 PAX7 GYPE CD1A CRISP3 DPP4 PDCD1 ST8SIA1 INKA2 CXCR2 CCL13 SPIB ACP5 PDCD1LG2 LAT GPC4 CSF1 NLRP3 TOP6BL CRTAM BEND5 CTSW SP140 TRAF4 GZMB TRPM4 UPK3A MSC P2RX1 CD79A CCR6 IFI44L CXCR1 CD40 EAF2 CCL18 PLCH2 DHX58 SEPTIN8 PAQR5 GZMH LILRA4 CD72 VPREB3 TNFSF14 NPL CEACAM3 HESX1 MAST1 PRR5L KIR2DL4 FCRL2 CLEC7A KIR2DS4 ETV3 ANKRD55 MAP4K2 CCL7 APOL6 MACF1 PLEKHF1 GZMK WNT7A CSF2 EFNA5 TLR2 IRF8 CD27 SLC7A10 MANEA CHI3L1 ASGR1 ZNF286A P2RY10 CCL1 KLRC4 GPR171 PTGER2 GRAP2 PDE6C CEMP1 CD180 NCF2 PRG2 FCGR2B WNT5B GAL3ST4 CD3E FCER2 ZNF135 ANGPT4 CHST15 CDK6 BRAF TNIP3 CD209 REPS2 CD40LG CYP27A1 C3AR1 IL2RB TNFAIP6 VNN1 CD1D NPIPB15 FCER1A TRPM6 RASSF4 IL12RB2 CD300A MXD1 PTPRCAP IL2RA IL17A CHST7 CA8 CCR10 SIK1 SMPDL3B DGKA LAG3 MYB CMA1 ARRB1 BCL7A SIGLEC1 BIRC3 ETS1 DPEP2 CMKLR2 FOSB KIR2DL1 GASK1B BST1 IL18RAP PKD2L2 P2RY14 CLC MAK CD160 CD70 CLEC10A PLA2G7 SLC12A1 LEF1 TCF7 FPR3 TPSAB1 BPI FASLG LAIR2 CXCL5 CXCR6 FOXP3 ZNF222 FZD3 LY9 PNOC NME8 GFI1 CD86 PTGDR RADX HDC ACHE NOX3 CFP ICOS TRIB2 FBXL8 IL33R FPR2 REN CPA3 APOL3 MARCO CREB5 ZBTB32 RAB27B H2AC8 GPR183 CLEC4A HK3 ADGRG3 IL3 AZU1 RNASE6 PASK LTC4S NTN3 HSPA6 LILRA3 CCL8 IL18R1 GSTT1 S100A12 CTLA4 IL21 RNASE2 ADAMDEC1 RYR1 NFE2 NIPSNAP3B DHRS11 MS4A3 MNDA ZNF165 KIRREL1 FCMR DENND5B CD79B HPGDS RSAD2 BLK SLC15A3 C1orf54 IL9 CXCR5 STXBP6 SLAMF8 SPAG4 CYP27B1 ABCB9 FCN1 GNG7 RENBP TREM1 CDA TYR KLRF1 RIPOR2 FRMD4A IL1B MMP12 DACH1 KIR3DL2 CXCL3 COL8A2 ASGR2 GPR65 DUSP2 CCR2 ALOX15 SIT1 MMP9 CCL17 FZD2 IGSF6 LHCGR PPBP ADGRE1 C5AR1 SPOCK2 AIF1 ZBP1 DSC1 STAP1 TBX21 CCL23 CD80 PBXIP1 KLRD1 MAP4K1 KYNU NPAS1 CCR3 CCDC102B GGT5 GPR18 PCDHA5 HHEX KLRC3 TNFRSF4 ICA1 RASGRP3 NAALADL1 TREML2 NR4A3 CCR7 HIC1 TMEM255A SLC2A6 CD3G MAP9 APOBEC3A BTNL8 IL7 DEPDC5 MZB1 SLCO5A1 P2RY13 CCL5 FFAR2 ADAM28 IFNA10 CXCL11 NTRK1 CD28 CD33 MS4A6A BANK1 CXCL9 CD7 UGT1A8 HLA-DQA1 GZMA BCL11B CD244 CDC25A ITK IFNG ST6GALNAC4 STEAP4 MS4A1 VILL NCR3 TEP1 FLVCR2 CD247 FPR1 TNFRSF17 LST1 RRP12 IL1A HAL CD37 NKG7 RGS1 CD1E PTGIR MBL2 PADI4 IRAG2 LTB PDK1 TCL1A ST3GAL6 CCL22 ADGRE3 CHI3L2 UGT2B17 MMP25 SH2D1A CD69 IDO1 LY86 MEP1A PSG2 CDH12 CD22 ORC1 ATP8B4 MEFV SCN9A CXCL13 SERGEF C5AR2 RGS13 GPR25 BCL2A1 TTC38 LTA LIME1 GPR19 EPB41 MAGEA11 EGR2 RRP9 S1PR5 TLR7 CCL14 TEC CD8A IL4 EPHA1 LILRA2 SKAP1 SEC31B CRYBB1 CASP5 AIM2 RALGPS2 CD96 SOCS1 FCGR3B HTR2B FRK BFSP1 ZAP70 FAM174B RCAN3 MAP3K13 DAPK2 CD3D TSHR KCNA3 PMCH CD1B CD8B ZNF442

Column: Table_1.xlsx-Table_S14-Unnamed_1
Genes (1038): EPB41L1 MBNL2 ASAP2 MICU3 CST3 KIF2A LARGE1 PTMS YBX1 FARP1 ARAP2 FGD4 ZDHHC20 CYSTM1 RAD51B RBMS3 SIK2 GAB1 LAMB2 RPS3 NRXN3 SGIP1 RPL27 LDLRAD3 IDS SYNE2 CDH11 SLC12A7 PAG1 APBB2 NTM RSRC2 SPOCK3 RHOJ CTIF CKB LSM14A NTRK2 ATP6V1A ERCC6L2 CTBP2 DOCK10 ELOVL5 CA4 ATP8A1 PCBP3 SECISBP2L ECE1 LMNA APLP1 TRAK1 RNF130 MGLL APOD RBM17 MED13 ALCAM CD9 AMBRA1 LRRC4C DCN FMNL2 STAT3 ETS2 USP53 ATP6V0B NFIA HLA-C TEAD1 GFAP TNS3 ADIRF ZNF90 RPL11 JAZF1 RPL36AL PRKN RPL24 HERPUD1 SERF2 BLTP1 ITGB1 CD63 KALRN IFI27 STK39 ARHGEF12 LPP ANXA5 CD46 VWF SCAF11 RPL35 ABCB1 HNRNPU NEO1 IL1RAPL1 TNS1 PTN PSD3 SLCO3A1 NFAT5 DSCAML1 EIF1 RPS6 RNF220 SLC2A3 NDRG2 CLEC16A CDC42EP4 HNRNPH1 TPI1 RB1 CLU RPSA PIK3R1 ARHGAP6 UBE4B NSF SELENOW PRELP HEYL KANSL1L WWOX CD151 H3-3B DLG2 BACH1 CACHD1 POMP SHTN1 MNAT1 ATP5MC2 AFF4 SCARB1 DMTF1 ABL1 NFKBIA EDF1 PTPRJ IMMP2L EDIL3 FLNA ARHGAP5 VCL TRPS1 COL5A3 PRKCA SOX5 SEC14L1 PLSCR1 MYH9 RUFY3 FOSL2 ZEB2 PLEKHH1 RPL29 CERS6 AKAP6 OTUD7A RPS13 SEMA4D PPFIA2 PDGFRB RPS27 RPL23A PEBP1 TMOD3 CEBPD EBF1 SQSTM1 ZSWIM6 PHIP HIBCH NCOA2 CCDC3 KAT6A NPAS3 DPYSL2 SPIDR C10orf90 KLF12 PSAP SLC9A9 HTRA1 LDLRAD4 PALD1 SLC12A2 PABPC1 PCGF5 SLC8A1 DOCK5 TIMP1 BSG NOTCH1 PDE5A FAM13A FAM168A UQCR10 VIM PODXL LAMP2 ITGB5 EPB41L4A AOPEP ATP1A1 EPAS1 RPL30 CPEB4 ROBO2 CALM3 TNIK ATP10A CDC42BPA MAPRE2 NKAIN2 ANK3 RPS28 COLEC12 HP1BP3 CHLSN LEF1 SNAP25 AXL CLDN5 LIMCH1 PPP1R12B MBP ADK CMIP ALDH1A1 DIP2C SLC6A1 MRTFB MYO6 CAST TPM4 ZFAND3 NDRG4 RPS7 SLC30A10 AFF1 ATP1B3 NFIX SLC20A2 RUNX1T1 RPL3 ASTN2 ZFHX3 PPP2R2B ROCK1 BGN DLC1 CRIM1 NEGR1 RBMX GAREM1 SLC24A2 RHOB THOC2 PDE4DIP MAP1B CYRIB STAG2 PDE7B GSTP1 NAV2 CDK19 ZIC1 TBX2 SLC38A11 COL6A1 HLA-A SNCA TXNRD1 ZBTB38 PTPRK NDFIP1 ZCCHC24 RTN1 GRID1 RPLP1 ISYNA1 CAMK1D TTLL7 ATM RPS27A VPS13D ADAMTS9 ELAVL3 LIFR TESC ELOB DYRK1A RPL19 NFASC GRIA4 PRNP COBLL1 C12orf57 PXK DACH1 PLCB4 GADD45B SLC25A13 ARHGEF17 GUCY1A2 KLHL23 C1QTNF1 FRMD4B CLDND1 RPL13 BRD4 CEP112 P4HA1 HNRNPM CADM2 ERBB4 SCG2 UBR5 TRPC4 SEMA5A RPS15 MPRIP RPL7A PAPSS2 DPYD ADGRL2 MKLN1 ADGRF5 NCKAP5 MAPT ROCK2 PRKCH SLC38A2 SH3RF1 STK3 YY1 SLC39A11 PLXDC2 FN1 WDFY2 PAWR RPL7 FUT9 NHS UBE2D3 UBL3 ZKSCAN1 GJA4 RPL18 SSBP2 RPL13A ATP1A2 PPDPF CNN3 HSPA1A NCOA7 FBXL7 DNER BASP1 TTBK2 NUPR1 ENOX1 NRCAM RPL23 SERBP1 BST2 RIPOR3 CBLB HNRNPA3 SMOC2 SLC2A1 PRKG1 RPS9 PNRC1 GUCY1B1 FRMD4A ABCA5 ERC1 RAPGEF2 CNTN4 RPS29 ABCA2 DTNB CTNNA2 RABAC1 CDK18 PARD3B RFTN2 GRK5 TFPI TMTC1 ARL6IP4 EGFL7 PTH1R CAMK2D GUK1 BAIAP2L1 CREM ARHGAP10 MICAL3 DNM3 CELF2 LAMA2 MYO5A KIF5B ATP5F1D YWHAG APP TSPAN5 TBX3 MVB12B MAP4K4 TLN1 MAP7 FOXP1 CSTB ESYT2 ACER3 PAPOLA SH3BGRL3 TECR ABCC9 PTPN9 PREPL ASXL1 LRP1B CHCHD3 RETREG1 CCNI RPS25 COL4A3 PIP4K2A CUL1 RPL28 MYOF SCRN1 SPP1 CDH6 UTRN DNAJC1 DYNC1H1 ZBTB16 ENPP2 PSEN1 COL4A2 PCSK1N TNS2 UCHL1 SNX3 ADAMTS1 NXN ANKIB1 NOTCH3 SNX29 DOCK3 KANK3 SERPINB6 PREX2 OSBPL8 RAP1B SRGAP3 DAAM2 MXI1 SBF2 RPL14 NEBL TERF2IP CHKA CANX RAP1A ATP6V1B2 ANKRD10 ARID1B GPM6A LANCL1 EPS8 CNTN1 KCNMA1 MEGF9 TOMM7 TCF12 CACNA1C LSAMP USP54 BRI3 COBL FUT8 DLG1 JAG1 LPL RPS23 EGFR RPS2 RBPJ ZFP36L1 DYNC1I1 CEP170 DDX5 CFH SPARC RPL4 ESAM BTG1 MYL9 SETD5 GRID2 NBEAL1 ITGA7 RBM39 COXFA4L2 AGTPBP1 STOM VAMP5 RAPGEF4 INPP4B S100A6 ARFGEF3 ZBTB20 MT2A SLC2A13 FNBP1 RAC1 PKP4 GRM8 PLD3 PPP3CC NALF1 SYT11 RGL3 CADM1 RPS14 HES4 UBA2 GPHN STXBP1 SSH2 ZNF536 FTH1 ACTN4 ANK2 SLC6A12 BBS9 TMEM165 TOM1L2 SEM1 PID1 RELL1 PIK3C2A KAT2B DKK3 PPP1R14A LAMA4 SRRM2 APOO AGRN UBE2E2 UACA SLC6A13 RALGAPA1 DUSP1 N4BP2L2 UST NDUFB7 SELENOM TTC3 GNAO1 TPM1 TAGLN2 QKI ATP5F1E KLHL32 TOP1 ITM2A ANKS1B FBLN1 RAPH1 FSTL1 RPS11 QDPR CYSLTR2 NOVA1 ISG15 SMCHD1 GRM3 GAB2 RPS8 RTN4 PHF14 PTMA ITM2C TGFBR2 PHKB KIRREL3 HDAC4 NAV1 NACA CADPS PPA1 SPOCK1 TTC28 ACYP2 RAP1GDS1 NAA38 MPPED2 SIPA1L2 TBC1D1 TXNIP PACS2 SMURF1 SMIM3 SOS1 RBMS1 TMTC2 STMN2 SLAIN1 PAM C11orf96 RPL41 SLC7A5 MTUS1 KMT2E CFLAR PHACTR3 GPRC5B ATXN1 ITPKB BICD1 TUBA1A MAP1A SPARCL1 CPT1A RPL8 RPS19 NEFL TRPC3 PON2 AKT3 SOS2 CYFIP1 EMP2 SLC19A1 MYO1B SON NRP2 ARHGAP21 IQGAP1 EPS15 CNTN2 PTPRM MAML2 CACNB2 PRUNE2 SLC25A6 PLP1 GNG11 AGFG1 RPLP2 TBC1D4 FRY S100A11 AHNAK PPFIBP1 FERMT2 PARD3 MAST4 ZSWIM5 ELL2 TUBB2A ITGA1 IFITM2 PDE8A TSC22D1 TULP4 LIN7A CD81 KIF1B FAM107A ST18 DOCK6 SARAF TMEFF2 MFGE8 RBMS2 MFSD6 CPEB3 PMEPA1 PCM1 NCAM2 MT1E DISC1 CRISPLD2 PHYHIPL MECOM HSP90AA1 ETS1 SMG1 ZMYND8 CALD1 RPS18 PITPNC1 SVIL DGKB GMDS PHLPP1 NID1 TPT1 CTSB TACC1 WASF2 EPB41L2 AGO2 NR2F2 SFMBT2 SPTBN1 DTNA NTRK3 PLXDC1 KCNE4 FEZ1 EPC1 UBC DDX17 KTN1 CYTH3 PLEKHG3 CYB5R3 FAIM2 LZTS1 NCKAP1 WDR7 TAOK3 SCD5 RORA MACROD2 MCC MYL12A ZHX3 CNP RPS4X TRIB2 GALNT18 STK38 BCL2 CRYAB KIF21A BTBD9 RPL6 JUND PPM1L ERBIN ACTB GGT5 NIPBL ACSL3 NBL1 CNTNAP2 SGK3 DDIT4 SRPK2 PDE8B HIGD1B LARP1 RPS5 CPE PRXL2A PTBP2 NR3C2 TSC22D3 RCAN2 CLIC1 ZEB1 SORT1 ROBO1 KANK2 CRADD NRXN1 KLC1 ATP6V0A1 P2RY14 EVA1C MAP4K5 COL6A2 CLASP2 B2M ZFPM2 STAG1 CYBA SORL1 RPL37A DPP6 PLCE1 SPATS2L ENO1 ATP1B1 CECR2 UBA52 RPL10 AFDN TF CTNND2 PFDN5 RRAS ZDHHC14 CAMK2G CCDC88A MDH1 TRAPPC9 SDCCAG8 COL18A1 SYT1 LPGAT1 DIP2B ZMYND11 HIPK2 WWTR1 MSN STMN1 SRGN EDNRA GNG7 RPL35A PCCA CDK14 CTDSPL NEFM DNAJC6 JMJD1C PDZRN3 TRIM9 RPS12 CTNNB1 DST FRMD5 TMSB4X NCK2 NDUFB2 TMEM123 PDXK ARHGAP42 HLA-E BIN1 RPL32 SORBS2 NLGN1 KLF6 MPDZ HLA-B TAGLN EEF1A1 A2M PTEN STK24 KAZN CTTNBP2 STRN3 IL1R1 NCAM1 APOLD1 HIPK3 RPL10A CSMD1 SAMD12 GNAQ ZBTB46 FHIT ABR SGK1 SLC44A1 ZMYM4 DENND4C SIPA1L1 CRIP2 ANGPTL4 ARMC9 NALCN RBFOX2 PTPRD CRTC3 RPL36 GPER1 TIMP3 RCSD1 MAP4K3 SMTN MAP3K20 FRMD3 PSMA7 GJC1 HIVEP2 NRG3 PPP1R9A RHOC PREX1 THY1 DOCK4 PLAC9 FNDC3B LHFPL6 PLCG2 CAMTA1 CLIP2 PDZD2 ARHGAP29 SNTB1 TMEM144 MAP2K4 TANC2 RPL15 SERPINI1 JUNB NR2F1 IGFBP7 RPL27A JAK1 DYNLL1 CDH20 IGF2R GPC5 CTNNA3 EHD2 CHD7 SND1 BNIP3L FLT1 OSBPL1A RPL38 HERC2 RASAL2 RNF13 LGALS1 DENND2A SERINC1 SASH1 HIF1A ASAP1 C2CD2 GNAI2 SYNM PDE1C RACK1 XRN1 YBX3 PTPN12 SH3GL3 MAN2A1 PPP1R12A PLPP1 ABCA1 LRMDA KSR1 TMSB10 RHOA SEPTIN11 TBC1D5 SMG6 GPM6B PHLDB2 PLOD1 RGS5 SEPTIN9 PDE3A EVA1B HNRNPA2B1 LAMC3 HNRNPC ELOVL7 KIF3A ANAPC16 PEX5L TCF4 PDE4B DGKH GRAMD2B NAMPT PCDH9 RBPMS ATP9A RTN3 SF1 MYL6 COL4A4 ID3 SNRK EEF1D IFITM3 MAGI2 KDM5A ADGRD1 SORBS3 ATG7 NAALADL2 NR3C1 MYL12B COL4A1 FTL ELMO1 PFN1 KIF5C SRGAP1 TRIM2 FAU ARHGEF7 COX5B KIF1A KDM4C RPS16 NAV3 RPL5 TGM2 PEG10 RPS24 ITIH5 RPLP0 KCNT2 TJP1 COL1A2 SENP6 SRSF3 PDS5B RNF115 CPM CDC14B NHERF2 HSPB1 HES1 PSMB1 BMPR2 PACSIN2 SERINC5 ADGRB3 RNF152 SESN3 TUBB4A PTPRG KLF9 PRKACB
